Paper: PMC12223342
Source: Rummagene, which extracts columns of genes from supplementary tables. Genes are given as human symbols even where the study used another organism, and not in the table's order.

Column: JFO-70-1468-s001.docx-6-Label_1; JFO-70-1468-s001.docx-7-Label_1; JFO-70-1468-s001.docx-8-Label_1; JFO-70-1468-s001.docx-9-Label_1; JFO-70-1468-s001.docx-10-Label_1; and 7 more
Genes (9): SEMA3A FGF17 FEZF1 WDR11 HS6ST1 FSHB FLRT3 SPRY4 IL17RD
